Paper: PMC11097387
Source: Rummagene, which extracts columns of genes from supplementary tables. Genes are given as human symbols even where the study used another organism, and not in the table's order.

Column: ed3c01125_si_002.docx-2-Groups; ed3c01125_si_002.docx-8-Unnamed_0
Genes (6): BAG6, C6orf47, CLIC1, GPANK1, MSH5, PRB3
